Paper: PMC11297949
Source: Rummagene, which extracts columns of genes from supplementary tables. Genes are given as human symbols even where the study used another organism, and not in the table's order.

Column: 41419_2024_6941_MOESM2_ESM.pdf-9-JNK
Genes (5): BAX, CASP3, COX4I1, GAPDH, JUN
